Paper: PMC6618319
Source: Rummagene, which extracts columns of genes from supplementary tables. Genes are given as human symbols even where the study used another organism, and not in the table's order.

Column: CBIC-20-1563-s003.xlsx-Sheet1-Unnamed_1
Caption: Supplementary  Click here for additional data file
Genes (96): ABTB2, ADD2, ANKRD46, AP3B1, ATG16L1, C8A, CBLB, CDR2, CETN3, CHD7, CHMP4C, CIB1, CNR2, CNTN3, CREBL2, DAG1, DEGS1, EIF4EBP1, ELAC2, EPB41L2, FABP4, FAM110B, FAM13B, FBXO36, FNDC10, FOXL2, GALC, GDA, GIMAP7, GLDN, GPX7, HEBP1, HTR2A, IL2RA, ITCH, ITPRIP, L3MBTL3, L3MBTL4, LHFPL7, LRRC30, LTN1, LY6G5C, MAD1L1, MAPKAP1, MARK1, METTL25, MFSD11, MKNK1, MLLT1, MMADHC, MSMO1, MTSS2, NCCRP1, NDUFA6, NT5E, NUCB2, NXT2, OR1L1, OR2A5, OR51G2, ORMDL3, PCOLCE2, PDK2, PGM3, PHOX2A, PLA2G6, PLAAT2, PLEKHA2, POLR1D, PPP1R14A, PTPRN2, PTTG1IP, RAB14, RAD50, RB1CC1, RFFL, RFX6, RGMB, RNF183, SAXO2, SEMA4F, SEMG2, SLC25A26, SPSB1, SQLE, STARD5, TBC1D5, TK1, TLDC2, TMEM176B, TMEM260, TMEM64, TRIM58, VPS13A, ZER1, ZPBP2

Column: CBIC-20-1563-s003.xlsx-Sheet1-Unnamed_3
Caption: Supplementary  Click here for additional data file
Genes (98): ABTB2, ADGRV1, ADRB2, AP3B1, APOA5, ARRDC2, ATG16L1, ATG2A, ATRIP, B3GNT4, CASS4, CCDC160, CCKAR, CCL21, CHRNA3, CNTLN, DEGS1, DGKK, EDA2R, FABP2, FRYL, GALNT16, GIN1, GOLGA7, GPAT4, HLA-G, HNRNPH3, HOXA13, HPS4, HSD17B13, IL17F, ITCH, ITGB3BP, ITPR2, KCTD6, KHDRBS1, KIAA0319L, LAMP2, MKNK1, MND1, MYLK4, MYO6, NAPB, NOVA1, NPSR1, NR1H2, NRP2, NUDT12, OR2A25, OR2F2, OR2J2, OR51G1, ORMDL1, ORMDL3, PLA2G4C, PLEKHF1, PLPBP, PPP1R14A, PPT1, PRRC2A, PRRC2C, PRSS35, RAB14, RAB9A, RAX, RB1CC1, RRBP1, RTL3, RUNDC3B, SCAMP4, SCLT1, SCRG1, SDC3, SERINC3, SLC1A5, SLC38A5, SQLE, SSPN, SSR1, STRN4, SUV39H1, TECPR2, TEX30, TIMP1, TMEM163, TMEM169, TMEM171, TOR2A, TTC38, USP11, USP51, VPS50, VSIG1, VTI1B, WDR13, WDR20, ZGRF1, ZNF266
